Paper: PMC12011295
Source: Rummagene, which extracts columns of genes from supplementary tables. Genes are given as human symbols even where the study used another organism, and not in the table's order.

Column: ppat.1013053.s006.pdf-0-S
Genes (7): TGFBRAP1, VPS11, VPS16, VPS18, VPS39, VPS45, VPS8
